Source: Rummagene, which extracts columns of genes from supplementary tables. Genes are given as human symbols even where the study used another organism, and not in the table's order.

Genes (25): ACKR5, CELSR3, CMKLR1, CRHR1, GABBR1, GABBR2, GPR135, GPR25, GPR52, GPR62, GRM1, GRM2, GRM3, HCAR1, HCAR2, HCAR3, HTR1A, LGR4, LPAR2, MAS1L, MC1R, MCHR1, NMUR2, OPRD1, TAS1R1
Column: btad004.nxml--Gene
Caption: by antipsychotic agents (Table 2) and another 26 of the most highly GWAS-significant receptors (**Table 3**)  GQS of G protein-coupled receptor regions from PGC SCZ wave3 GWASGABBR1MAS1LGRM3GRM1CRHR1MCHR1OPRD1LPAR2GABBR2GPR182TAS1R1GPR135MC1RGPR52GPR25HCAR1HCAR3HCAR2CELSR3HTR1ALGR4GRM2GPR62CMKLR1NMUR2

Paper: PMC9891241
